Source: Rummagene, which extracts columns of genes from supplementary tables. Genes are given as human symbols even where the study used another organism, and not in the table's order.

Genes (1948): AAMP ABCA1 ABCC5 ABHD2 ABI1 ABR ABRAXAS2 ACAP2 ACBD3 ACIN1 ACLY ACSL4 ACTA2 ACTB ACTG1 ACTG2 ACTL6A ACTN1 ACTN4 ACTR2 ACTR3 ACVR1 ACVR1B ADAM10 ADAM19 ADAM9 ADAR ADD3 ADGRA2 ADGRL2 ADIPOR1 ADIPOR2 ADNP ADSS2 AEBP2 AFDN AFF4 AFTPH AGFG1 AGO1 AGO2 AHCYL1 AHNAK AHSA1 AIDA AIF1 AIMP1 AKAP13 AKAP9 AKIRIN1 AKIRIN2 AKT3 ALCAM ALYREF AMBRA1 AMD1 AMMECR1 ANAPC5 ANKFY1 ANKH ANKRD11 ANKRD12 ANKRD13A ANKRD17 ANKRD40 ANKRD52 ANP32A ANP32B ANP32E ANXA1 ANXA2 AP1G1 AP2B1 AP2M1 AP3B1 AP3M1 AP3S1 APBB1IP APC APLP2 APP APPL1 ARCN1 ARF1 ARF4 ARF6 ARFGAP2 ARFGEF1 ARGLU1 ARHGAP1 ARHGAP5 ARHGDIA ARHGEF12 ARID1A ARID1B ARID2 ARID4A ARID4B ARID5B ARIH1 ARL4A ARL4C ARL6IP1 ARL8A ARL8B ARMC8 ARPC1A ARPC2 ARPC3 ARPC4 ARPC5 ARPP19 ARRDC3 ASAP1 ASCC3 ASH1L ASXL2 ATAD2B ATF1 ATF2 ATF3 ATF7 ATG3 ATL2 ATOSB ATP1A1 ATP1B1 ATP2A2 ATP2B1 ATP5F1B ATP5F1E ATP5MC1 ATP5MC2 ATP5MC3 ATP5MF ATP5MG ATP5PD ATP6AP2 ATP6V0B ATP6V1B2 ATP6V1C1 ATP6V1E1 ATRX ATXN1L ATXN2 ATXN2L ATXN7L3 ATXN7L3B AUP1 AZIN1 B2M B4GALT1 B4GALT5 BACH2 BAG6 BAHD1 BANF1 BASP1 BAX BAZ1A BAZ1B BAZ2A BAZ2B BBX BCAP31 BCL11A BCL11B BCL2L1 BCL6 BCL9 BCL9L BCLAF1 BDP1 BECN1 BHLHE40 BICD2 BIRC6 BLOC1S1 BLTP1 BLTP2 BMP1 BMP2K BMPR2 BNIP3L BOD1L1 BPTF BRAF BRD1 BRD10 BRD2 BRD4 BRI3 BRPF1 BRWD3 BTBD7 BTF3 BTG1 BTG2 BZW1 BZW2 CAB39 CADM1 CALD1 CALM1 CALM2 CALM3 CALR CALU CAMK1 CAMK2D CAMK2G CAMSAP2 CAMTA1 CAND1 CANX CAP1 CAPG CAPRIN1 CAPZA1 CAPZA2 CAPZB CASC3 CASK CAV1 CAVIN1 CBL CBLL1 CBX1 CBX3 CBX4 CBX6 CCAR1 CCDC88A CCND2 CCNI CCNK CCNL1 CCNT2 CCNYL1 CCT2 CCT3 CCT4 CCT5 CCT6A CCT8 CD2AP CD44 CD47 CD63 CD9 CD99 CDC42SE2 CDC50A CDC5L CDC73 CDH11 CDH13 CDK12 CDK13 CDK8 CDKN1B CEBPB CEBPZOS CELF1 CELF2 CENPB CEP170 CEP350 CEPT1 CERS6 CERT1 CFDP1 CFL1 CFL2 CHCHD2 CHD1 CHD2 CHD3 CHD4 CHD7 CHD8 CHD9 CHIC2 CHMP2A CHMP4B CHSY1 CHTOP CHUK CIC CIRBP CITED2 CKAP4 CKAP5 CKS2 CLASP2 CLCN3 CLDND1 CLINT1 CLIP1 CLK2 CLPTM1 CLTA CLTB CLTC CMIP CMPK1 CNBP CNIH4 CNN2 CNN3 CNOT1 CNOT12 CNOT2 CNOT3 CNOT4 CNOT6 CNOT6L CNOT7 CNOT8 CNTRL COL12A1 COL17A1 COL1A1 COL1A2 COL3A1 COL4A1 COL5A1 COL5A2 COL6A3 COMMD1 COP1 COPB1 COPB2 COPS2 COPS5 COPS6 COPS9 CORO1A CORO1C COX20 COX5A COX6C COX7A2L COX7C COX8A COXFA4 CPEB2 CPEB4 CPNE2 CPNE3 CPSF6 CREB1 CREBBP CREBRF CREBZF CRIM1 CRK CS CSDE1 CSK CSNK1A1 CSNK1D CSNK1E CSNK1G3 CSNK2A1 CSNK2A2 CSNK2B CSRNP1 CTBP1 CTBP2 CTCF CTDNEP1 CTDSPL2 CTNNA1 CTNNB1 CTNND1 CTNND2 CTSB CTTNBP2NL CUEDC2 CUL1 CUL2 CUL3 CUL4A CUL4B CUL5 CUX1 CWC15 CXCL14 CYRIB DAB2IP DAG1 DAZAP1 DAZAP2 DCP2 DCUN1D1 DCUN1D5 DDIT4 DDOST DDR1 DDX1 DDX17 DDX21 DDX23 DDX27 DDX3X DDX42 DDX46 DDX5 DDX50 DDX6 DEK DENR DHX15 DHX16 DHX36 DHX9 DIAPH1 DIPK1A DLGAP4 DMTF1 DNAJA1 DNAJA2 DNAJB11 DNAJB6 DNAJC1 DNAJC10 DNAJC13 DNAJC19 DNAJC2 DNAJC21 DNAJC3 DNAJC5 DNAJC7 DNAJC8 DNMT3A DPM1 DPP8 DPY19L1 DPY30 DPYSL2 DR1 DSP DST DSTN DUSP1 DUSP6 DVL3 DYNC1H1 DYNC1LI2 DYNLL1 DYNLL2 DYRK1A DYRK2 E2F4 ECE1 EEA1 EED EEF1A1 EEF1B2 EEF1D EEF2 EFHD2 EFNB2 EGFR EGR1 EHMT1 EIF1 EIF1B EIF2A EIF2S1 EIF2S2 EIF3A EIF3D EIF3E EIF3H EIF3I EIF3J EIF3K EIF3M EIF4A2 EIF4B EIF4E EIF4E2 EIF4E3 EIF4EBP2 EIF4G1 EIF4G2 EIF4G3 EIF4H EIF5 EIF5A EIF5AL1 EIF5B EIF6 ELAVL1 ELF1 ELK3 ELL2 ELMO1 ELMO2 ELOB ELOC EMC2 EMC7 EMP1 ENAH ENO1 ENSA ENY2 EP300 EPAS1 EPC1 EPC2 EPN1 EPRS1 EPS15 ERBIN ERGIC2 ERH ERLEC1 ERP44 ESCO1 ESF1 ETF1 ETFA ETNK1 ETS1 ETS2 ETV3 ETV6 EWSR1 EXOC5 EXT1 EZH2 EZR FABP5 FAF2 FAM107B FAM120A FAM168A FAM168B FAM184B FAM193A FAM219A FAM53C FAM76A FAM76B FAT1 FAU FBN1 FBRS FBXO11 FBXW11 FBXW7 FEM1C FGFR1 FH FILIP1L FKBP1A FKBP3 FLI1 FLNA FMNL2 FMR1 FN1 FNBP1L FNBP4 FNDC3A FNDC3B FNIP1 FOS FOXN3 FOXP1 FRMD4A FRYL FTH1 FUBP1 FUBP3 FURIN FUS FXR1 FXR2 FYB1 FYN FYRD1 FYTTD1 G3BP1 G3BP2 GABARAP GABARAPL2 GALNT1 GALNT2 GAPDH GAPVD1 GAS1 GATAD2B GATM GCC2 GDI1 GDI2 GGNBP2 GHITM GIGYF2 GJA1 GJB2 GLG1 GLS GLTP GLYR1 GMPS GNAI2 GNAI3 GNAQ GNAS GNB1 GNB2 GNS GOLIM4 GOLPH3 GPATCH8 GPBP1 GPBP1L1 GPC4 GPCPD1 GPR85 GRB2 GREM1 GRK2 GRN GRSF1 GSE1 GSK3A GSK3B GSPT1 GSTP1 GTF2A1 GTF2F1 H1-0 H2AC25 H2AJ H2AZ1 H3-3A H3-3B H3-5 HAT1 HBP1 HCFC1 HDAC2 HDGF HDLBP HECTD1 HERC1 HERC4 HERPUD1 HES1 HIF1A HINT1 HIPK1 HIPK2 HIPK3 HIVEP2 HLA-A HLA-B HLA-C HLA-E HM13 HMGB1 HMGB2 HMGB3 HMGN1 HMGN2 HMGN3 HNRNPA0 HNRNPA1 HNRNPA2B1 HNRNPA3 HNRNPAB HNRNPC HNRNPCL1 HNRNPD HNRNPDL HNRNPF HNRNPH1 HNRNPH2 HNRNPH3 HNRNPK HNRNPL HNRNPLL HNRNPM HNRNPR HNRNPU HNRNPUL1 HNRNPUL2 HOOK3 HOXC8 HP1BP3 HPRT1 HSP90AA1 HSP90AB1 HSP90B1 HSPA1A HSPA4 HSPA5 HSPA8 HSPA9 HSPB1 HSPD1 HSPH1 HUWE1 HYOU1 ID2 ID3 IER5 IFI16 IFI27 IFIH1 IFITM3 IFT20 IGF2R IGFBP3 IK IKZF1 ILF2 ILK ILRUN INAFM2 ING3 INHBA INO80 INO80D IPO7 IQGAP1 IREB2 IRF2 IRF2BP2 IRF2BPL IST1 ITGA6 ITGB1 ITM2B ITM2C ITSN2 IVNS1ABP IWS1 JADE1 JAG1 JAK1 JARID2 JMJD1C JUN JUNB JUND KANSL1 KAT2B KAT6A KAT6B KAT7 KBTBD2 KCMF1 KCNJ3 KCTD12 KDELR1 KDM1A KDM2A KDM3A KDM3B KDM5A KDM5B KDM5C KDM6A KDM6B KDM7A KHDRBS1 KHSRP KIF1B KIF2A KIF3B KIF5B KLF13 KLF3 KLF4 KLF6 KLF7 KLHDC2 KLHL9 KMT2A KMT2B KMT2C KMT2D KMT2E KMT5B KPNA1 KPNA3 KPNA4 KPNB1 KRAS KREMEN1 KRT14 KRT17 KRT5 KRT6A KRT6B KRTCAP2 KTN1 LACTB LAMA3 LAMB3 LAMC1 LAMC2 LAMP1 LAMP2 LAMTOR1 LAPTM4A LARP1 LARP4B LATS2 LBH LCOR LCP1 LDHA LENG8 LFNG LGALS1 LGALS3 LGALS3BP LIMA1 LIMS1 LMAN2 LMNA LMNB1 LMO4 LNPEP LPGAT1 LRP1 LRP5 LRP6 LRRC42 LRRC59 LRRC69 LRRFIP1 LSM12 LSM14A LUC7L3 LUZP1 LY6E MACF1 MACIR MACO1 MACROH2A1 MAF MAFB MAFG MAGEA4 MAGED1 MAGOH MAN1A2 MAN2A1 MANF MAP2K4 MAP3K1 MAP3K3 MAP4 MAP4K4 MAP7D1 MAPK1 MAPK14 MAPK6 MAPKAP1 MAPRE1 MARCHF7 MARCKS MARCKSL1 MARK2 MARK3 MAT2A MAX MBD2 MBD6 MBNL1 MBNL2 MCL1 MCTS1 MEA1 MECP2 MED1 MED12 MED13 MED13L MED19 MED8 MEF2A MEF2C MEF2D METAP1 METAP2 METTL9 MEX3C MFAP1 MGA MGAT2 MGAT4B MIA2 MIER1 MIER3 MIF MINK1 MKLN1 MKRN1 MLEC MLF2 MLLT10 MLLT6 MMP14 MNT MOB1A MORC3 MORF4L1 MORF4L2 MPHOSPH10 MPRIP MRPS18C MRPS21 MSI2 MSL1 MSL2 MSN MT-ATP6 MT-ATP8 MT-CO1 MT-CO2 MT-CO3 MT-CYB MT-ND1 MT-ND2 MT-ND3 MT-ND4 MT-ND4L MT-ND5 MT2A MTA1 MTA2 MTCH2 MTDH MTF2 MTMR3 MTMR4 MTPN MTSS1 MX1 MXI1 MYBBP1A MYCBP2 MYH9 MYL12B MYL6 MYLIP MYLK MYO10 MYO1B MYO1C MYO5A MYO9A N4BP1 NAA15 NAA20 NAA50 NACA NAMPT NAP1L1 NAP1L4 NASP NAV1 NCKAP1 NCKAP1L NCOA1 NCOA6 NCOR1 NDEL1 NDFIP1 NDUFA12 NDUFA6 NDUFA8 NDUFAB1 NDUFB11 NDUFB6 NDUFB7 NDUFS2 NDUFS4 NECAP1 NEDD4 NEDD4L NET1 NFAT5 NFATC3 NFE2L1 NFE2L2 NFIA NFIB NFIC NFIX NFKBIA NFKBIZ NFYB NIPBL NIPSNAP2 NKTR NLGN2 NLK NMT1 NONO NOP10 NOP56 NOP58 NOTCH1 NPC1 NPEPPS NPM1 NPTN NR2F2 NR3C1 NR4A1 NRBP1 NRDC NREP NRP1 NRP2 NRROS NSD1 NSD3 NT5DC2 NUCKS1 NUCLEOLIN NUDC NUDCD3 NUFIP2 NUMB NUP153 NUP88 NUTF2 NXF1 OAF OAS3 OAZ1 OAZ2 OGA OGFRL1 OGT OLA1 OLFM1 OSBPL11 OSBPL9 OST4 OTUB1 OTUD4 PA2G4 PABIR1 PABPC1 PABPC4 PABPN1 PAFAH1B1 PAIP1 PAIP2 PAK1 PAK2 PALLD PAM PAPOLA PARP8 PAXBP1 PBDC1 PBRM1 PCBP1 PCBP2 PCF11 PCGF5 PCM1 PCNP PDCD10 PDCD4 PDGFB PDIA3 PDIA4 PDLIM1 PDLIM5 PDLIM7 PDS5A PDS5B PEA15 PELI1 PELP1 PERP PFDN1 PFN1 PGK1 PGRMC1 PHB1 PHF10 PHF12 PHF14 PHF2 PHF20L1 PHF21A PHF3 PHF6 PHF8 PHIP PHLDA1 PIANP PIAS1 PICALM PIK3CB PIK3R1 PIM1 PIN4 PISD PITPNA PITPNB PKM PKN2 PKP1 PKP4 PLAU PLEK PLEKHO1 PLK3 PLP2 PLPP3 PLS3 PLXNA1 PLXNC1 PMEPA1 PMP22 PNISR PNKD PNN PNRC1 POLE3 POLR1D POLR2K POU2F2 PPA1 PPARD PPDPF PPIA PPIB PPIG PPIL4 PPM1A PPM1G PPME1 PPP1CA PPP1CB PPP1CC PPP1R12A PPP1R14B PPP1R8 PPP1R9B PPP2CB PPP2R2A PPP2R5A PPP2R5C PPP2R5E PPP3CA PPP3CB PPP3R1 PPP4R2 PPP4R3A PPP4R3B PPP6C PPRC1 PPT1 PRDX1 PRDX5 PRKACA PRKACB PRKAR1A PRMT1 PRP4K PRPF38B PRPF39 PRPF40A PRR12 PRRC2B PRRC2C PRRX1 PRSS23 PSENEN PSMA3 PSMA4 PSMA7 PSMB1 PSMB2 PSMB4 PSMB5 PSMB6 PSMC3 PSMC5 PSMC6 PSMD1 PSMD11 PSMD12 PSMD14 PSMD2 PSMD4 PSMD7 PSMD8 PSME1 PSME2 PSME3 PSME4 PSMF1 PSTPIP1 PTBP1 PTBP3 PTEN PTGES3 PTGFRN PTHLH PTMA PTMS PTP4A2 PTPN12 PTPN2 PTPN9 PTPRA PTPRC PTPRE PTPRF PTPRJ PUF60 PUM1 PUM2 PURA PURB PWWP2A QKI R3HDM1 R3HDM2 RAB10 RAB11A RAB11B RAB12 RAB14 RAB18 RAB1A RAB21 RAB2A RAB5A RAB5B RAB5C RAB6A RAB7A RAB8A RAB8B RABEP1 RAC1 RACK1 RAD21 RAD23B RAF1 RAI1 RALA RALBP1 RAN RANBP1 RANBP2 RANBP9 RAP1A RAP1B RAP1GAP2 RAP2B RAP2C RAPGEF2 RARA RARG RASA1 RB1CC1 RBBP4 RBBP5 RBBP6 RBBP7 RBBP8 RBFOX2 RBIS RBM17 RBM22 RBM25 RBM26 RBM3 RBM39 RBM42 RBM47 RBM5 RBM6 RBM8A RBMS1 RBMX RBPJ RBX1 RC3H1 RC3H2 RCN2 RCOR1 RDX RER1 RERE RETREG1 REV3L REXO2 RFX7 RGS2 RHEB RHOA RHOB RHOG RIOK3 RLF RLIM RMND5A RND3 RNF10 RNF103 RNF11 RNF111 RNF130 RNF139 RNF145 RNF213 RNF220 RNF34 RNF38 RNF44 ROCK1 ROCK2 ROMO1 RORA RPL10 RPL10A RPL10L RPL11 RPL12 RPL13 RPL13A RPL14 RPL15 RPL18 RPL18A RPL19 RPL21 RPL22 RPL22L1 RPL23 RPL24 RPL26 RPL27 RPL27A RPL28 RPL29 RPL3 RPL30 RPL31 RPL32 RPL34 RPL35 RPL35A RPL36 RPL36A RPL36AL RPL37 RPL37A RPL38 RPL39 RPL4 RPL41 RPL5 RPL6 RPL7A RPL8 RPL9 RPLP0 RPLP1 RPLP2 RPN2 RPS10 RPS11 RPS12 RPS13 RPS14 RPS15A RPS16 RPS18 RPS19 RPS2 RPS20 RPS21 RPS23 RPS24 RPS26 RPS27 RPS27A RPS28 RPS29 RPS3 RPS3A RPS4X RPS5 RPS6 RPS6KA1 RPS6KA3 RPS6KB1 RPS7 RPS8 RPS9 RRAGC RRBP1 RSBN1 RSF1 RSPRY1 RSRC2 RTF1 RTN4 RTRAF RUNX1 RWDD1 RYBP S100A10 S100A11 S100A16 S100A2 S100A4 S100A6 S100A8 SAMD1 SAMD4B SAP18 SAR1A SARS1 SASH1 SAT1 SBNO1 SCAF11 SCAF4 SCAF8 SCAP SCFD1 SCNM1 SCRIB SDC1 SDC4 SEC11A SEC11C SEC14L1 SEC24C SEC61B SEC62 SEC63 SELENOK SELENOS SEM1 SEMA3E SEMA4C SEMA4D SENP2 SENP6 SEPTIN11 SEPTIN2 SEPTIN7 SERBP1 SERF2 SERP1 SERPINB5 SERTAD2 SET SETD1A SETD1B SETD2 SETD3 SETD5 SETSIP SETX SF1 SF3A3 SF3B1 SF3B2 SFN SFPQ SFSWAP SGK1 SGMS1 SGPL1 SH2B3 SH3BGRL SH3BGRL3 SH3GLB1 SH3KBP1 SH3PXD2A SHMT2 SHOC2 SHTN1 SIK3 SIN3A SIRPA SKAP2 SKI SKIL SKP1 SLA SLAIN2 SLC20A1 SLC25A12 SLC25A22 SLC25A3 SLC25A37 SLC25A4 SLC25A5 SLC25A6 SLC2A1 SLC30A1 SLC38A2 SLC44A1 SLC6A6 SLC8A1 SLCO3A1 SLK SLMAP SLTM SMAD7 SMAP1 SMAP2 SMARCA2 SMARCA5 SMC1A SMC3 SMC4 SMC6 SMCHD1 SMG1 SMG7 SMNDC1 SMURF2 SND1 SNRNP200 SNRPA SNRPB SNRPD1 SNRPD2 SNRPE SNW1 SNX1 SNX12 SNX17 SNX2 SNX27 SNX3 SNX4 SNX5 SNX6 SNX9 SOCS1 SOCS2 SOCS3 SOCS7 SOD1 SOD2 SON SORL1 SOS1 SOX4 SP1 SP2 SP3 SPAG9 SPARC SPCS2 SPEN SPIN1 SPOP SPRED1 SPTBN1 SPTLC2 SPTSSA SRA1 SREK1 SRF SRGAP2 SRP54 SRP72 SRPK2 SRPRA SRRM1 SRRM2 SRRT SRSF1 SRSF10 SRSF11 SRSF2 SRSF3 SRSF4 SRSF5 SRSF6 SRSF7 SRSF9 SS18 SSB SSBP1 SSBP3 SSH2 SSR1 SSR3 SSRP1 SSU72 STAG1 STAG2 STAT1 STAT3 STAT6 STK38 STK40 STMN1 STRBP STRN3 STX16 STX7 STYX SUB1 SUCO SUGT1 SUMF2 SUMO1 SUMO2 SUMO3 SUPT16H SUPT6H SURF4 SUSD6 SUZ12 SVIL SYNCRIP SYNE2 SYNJ1 SYVN1 SZRD1 TAB2 TACC1 TAF15 TAF4 TAGLN2 TAOK1 TAOK2 TAOK3 TARDBP TASOR TAX1BP1 TBC1D23 TBCA TBL1X TBL1XR1 TBPL1 TCERG1 TCF12 TCF20 TCF4 TCF7L2 TCP1 TDRD7 TEAD1 TENT2 TENT4B TENT5A TET2 TET3 TFAP2A TFDP1 TGFBI TGFBR1 THAP12 THBS1 THOC1 THOC2 THOC7 THRA THRAP3 TIAL1 TIAM1 TIMP2 TIMP3 TIPARP TJP1 TLE1 TLE4 TLK1 TLK2 TLN1 TM9SF2 TM9SF3 TM9SF4 TMBIM6 TMCO1 TMED10 TMED2 TMED5 TMEM109 TMEM131 TMEM184B TMEM243 TMEM248 TMEM256 TMEM258 TMEM39A TMEM59 TMEM60 TMF1 TMPO TMSB10 TMSB4X TNC TNFRSF21 TNKS2 TNPO1 TNPO2 TNRC6A TNRC6B TNRC6C TNS1 TOB1 TOB2 TOMM40 TOMM70 TOP1 TOP2B TP53BP1 TP53INP2 TPI1 TPM1 TPM2 TPM3 TPM4 TPP2 TPPP3 TPR TPT1 TRA2B TRAPPC1 TRAPPC4 TRAPPC8 TRIM3 TRIM33 TRIM44 TRIO TRIP12 TRMT112 TRPM7 TRPS1 TSC22D2 TSG101 TSPAN3 TTC14 TTYH3 TUBA1A TUBA1B TUBA1C TUBA4A TUBB TUT4 TUT7 TXNIP TXNL1 U2AF2 U2SURP UBA1 UBA2 UBA52 UBAP1 UBAP2L UBB UBC UBE2A UBE2B UBE2D1 UBE2D2 UBE2D3 UBE2E3 UBE2F UBE2G1 UBE2H UBE2I UBE2K UBE2L3 UBE2N UBE2Q1 UBE2Q2 UBE2R2 UBE2S UBE2V2 UBE2W UBE2Z UBE3A UBE4B UBL3 UBN1 UBN2 UBP1 UBQLN2 UBR1 UBR3 UBR4 UBR5 UBTF UBXN1 UBXN4 UCHL5 UGCG UGP2 UPF2 UQCC2 UQCC5 UQCRC1 USO1 USP1 USP12 USP14 USP15 USP16 USP19 USP21 USP25 USP34 USP47 USP7 USP8 USP9X UTP3 UVRAG VAMP2 VAPA VBP1 VCAN VCF1 VCP VCPIP1 VDAC2 VDAC3 VEZF1 VIM VIRMA VMA21 VMP1 VPS25 VPS35 VPS4B VPS54 VTI1B WAC WAPL WASF2 WASL WBP11 WBP2 WDFY3 WDR1 WDR26 WDR33 WDR43 WDTC1 WIZ WNK1 WSB1 WTAP WWP1 XBP1 XPO1 XPO7 XRN1 XRN2 YBX1 YBX3 YIPF4 YLPM1 YPEL5 YTHDC1 YTHDF2 YTHDF3 YWHAB YWHAE YWHAG YWHAH YWHAQ YWHAZ YY1 ZBTB18 ZBTB35 ZBTB4 ZC3H13 ZC3H14 ZC3H15 ZC3H18 ZC3H4 ZC3H7A ZC3H7B ZCCHC2 ZCRB1 ZDHHC3 ZDHHC5 ZEB1 ZEB2 ZFAND3 ZFAND5 ZFAND6 ZFC3H1 ZFHX3 ZFP36L1 ZFP36L2 ZFP91 ZFR ZFX ZHX1 ZMAT2 ZMIZ1 ZMPSTE24 ZMYM2 ZMYM4 ZMYND11 ZNF106 ZNF148 ZNF207 ZNF217 ZNF281 ZNF292 ZNF302 ZNF326 ZNF362 ZNF513 ZNF516 ZNF608 ZNF609 ZNF638 ZNF644 ZNF652 ZNF706 ZNF710 ZNF800 ZNFX1 ZNRF1 ZRANB2 ZSWIM6 ZUP1 ZZEF1
Column: 41467_2025_58548_MOESM4_ESM.xlsx-SF_5_DGE_LNP-IT_vs_PBS-gene_name

Genes (2245): AAMP ABCA1 ABCC5 ABHD2 ABI1 ABR ABRAXAS2 ACAP2 ACBD3 ACIN1 ACLY ACSL4 ACTA2 ACTB ACTG1 ACTG2 ACTL6A ACTN1 ACTN4 ACTR1A ACTR2 ACTR3 ACVR1 ACVR1B ACVR2A ADAM10 ADAM19 ADAM9 ADAR ADD3 ADGRA2 ADGRL1 ADGRL2 ADIPOR1 ADIPOR2 ADNP ADSS2 AEBP2 AFDN AFF4 AFTPH AGFG1 AGO1 AGO2 AHCYL1 AHNAK AHSA1 AIDA AIF1 AIFM1 AIMP1 AKAP13 AKAP9 AKIRIN1 AKIRIN2 AKT3 ALCAM ALKBH5 ALYREF AMBRA1 AMD1 AMIGO2 AMMECR1 AMMECR1L ANAPC5 ANKFY1 ANKLE2 ANKRD11 ANKRD12 ANKRD13A ANKRD17 ANKRD40 ANKRD52 ANP32A ANP32B ANP32E ANXA1 ANXA2 ANXA5 AP1G1 AP2B1 AP2M1 AP3B1 AP3M1 AP3S1 APBB1IP APC APEX1 API5 APLP2 APP AQP3 ARCN1 AREG ARF1 ARF3 ARF4 ARF6 ARFGAP2 ARFGEF1 ARFIP1 ARGLU1 ARHGAP1 ARHGAP23 ARHGAP5 ARHGDIA ARHGEF12 ARID1A ARID1B ARID2 ARID4A ARID4B ARID5B ARIH1 ARL4A ARL4C ARL6IP1 ARL8A ARL8B ARMC8 ARPC1A ARPC2 ARPC3 ARPC4 ARPC5 ARPC5L ARPP19 ARRDC3 ASAP1 ASCC3 ASH1L ASXL2 ATAD2B ATF1 ATF2 ATF3 ATF4 ATF7 ATG3 ATL2 ATOSB ATP1A1 ATP1B1 ATP2A2 ATP2B1 ATP2B4 ATP5F1B ATP5F1E ATP5MC1 ATP5MC2 ATP5MC3 ATP5ME ATP5MF ATP5MG ATP5PB ATP5PD ATP5PF ATP6AP2 ATP6V0B ATP6V0E1 ATP6V1B2 ATP6V1C1 ATP6V1E1 ATP6V1F ATP6V1G1 ATRX ATXN1L ATXN2 ATXN2L ATXN7L3 ATXN7L3B AUP1 AZIN1 B2M B4GALT1 B4GALT5 BAG6 BAHD1 BANF1 BASP1 BAX BAZ1A BAZ1B BAZ2A BAZ2B BBX BCAP31 BCCIP BCL11A BCL11B BCL2L1 BCL6 BCL9 BCL9L BCLAF1 BCOR BDP1 BECN1 BEX3 BHLHE40 BICD2 BICRA BIRC6 BLOC1S1 BLTP1 BLTP2 BMP1 BMP2K BMPR2 BNIP3L BOD1L1 BPTF BRAF BRD1 BRD10 BRD2 BRD4 BRI3 BRPF1 BRWD3 BST2 BTBD10 BTBD3 BTBD7 BTF3 BTG1 BTG2 BUB3 BZW1 BZW2 C1QBP C1S CAB39 CACNB3 CACYBP CADM1 CALD1 CALM1 CALM2 CALM3 CALR CALU CAMK1 CAMK2D CAMK2G CAMSAP2 CAMTA1 CAND1 CANX CAP1 CAPG CAPN1 CAPN2 CAPNS1 CAPRIN1 CAPZA1 CAPZA2 CAPZB CASC3 CASK CAST CAV1 CAVIN1 CBL CBLL1 CBX1 CBX3 CBX4 CBX6 CCAR1 CCDC88A CCN1 CCND2 CCNI CCNK CCNL1 CCNL2 CCNYL1 CCSER2 CCT2 CCT3 CCT4 CCT5 CCT6A CCT8 CD2AP CD44 CD47 CD59 CD63 CD81 CD9 CD99 CDC27 CDC42 CDC42BPA CDC42SE2 CDC50A CDC5L CDC73 CDH11 CDH13 CDH3 CDK12 CDK13 CDK16 CDK8 CDKN1B CDR2L CEBPB CEBPZOS CELF1 CELF2 CENPB CEP170 CEP350 CEPT1 CERS6 CERT1 CFDP1 CFL1 CFL2 CHCHD2 CHD1 CHD2 CHD3 CHD4 CHD6 CHD7 CHD8 CHD9 CHIC2 CHMP2A CHMP4B CHST2 CHSY1 CHTOP CHUK CIC CIRBP CITED2 CKAP4 CKAP5 CKS2 CLASP1 CLASP2 CLCN3 CLDND1 CLINT1 CLIP1 CLK2 CLPTM1 CLTA CLTB CLTC CMIP CMPK1 CNBP CNIH4 CNN2 CNN3 CNOT1 CNOT12 CNOT2 CNOT3 CNOT4 CNOT6 CNOT6L CNOT7 CNOT8 CNTRL COL12A1 COL17A1 COL1A1 COL1A2 COL3A1 COL4A1 COL5A1 COL5A2 COL6A3 COL7A1 COMMD1 COP1 COPA COPB1 COPB2 COPS2 COPS5 COPS6 COPS9 CORO1A CORO1C COX20 COX4I1 COX5A COX6A1 COX6C COX7A2L COX7B COX7C COX8A COXFA4 CPD CPEB2 CPEB4 CPNE1 CPNE2 CPNE3 CPSF2 CPSF6 CPSF7 CREB1 CREB3L1 CREBBP CREBRF CREBZF CRIM1 CRK CRKL CRTC3 CS CSDE1 CSK CSNK1A1 CSNK1D CSNK1E CSNK1G3 CSNK2A1 CSNK2A2 CSNK2B CSRNP1 CTBP1 CTBP2 CTCF CTDNEP1 CTDSPL2 CTNNA1 CTNNB1 CTNND1 CTSB CTSC CTTNBP2NL CUEDC2 CUL1 CUL2 CUL3 CUL4A CUL4B CUL5 CUX1 CWC15 CXCL14 CYB5R3 CYRIB CYTH2 DAB2IP DAD1 DAG1 DAZAP1 DAZAP2 DCAF1 DCAF12 DCP2 DCUN1D1 DCUN1D5 DDIT4 DDOST DDR1 DDX1 DDX17 DDX21 DDX23 DDX24 DDX27 DDX3X DDX42 DDX46 DDX5 DDX50 DDX6 DEK DENND4B DENR DHX15 DHX16 DHX36 DHX9 DIAPH1 DIP2B DIPK1A DKC1 DLC1 DLGAP4 DMTF1 DNAJA1 DNAJA2 DNAJB11 DNAJB6 DNAJC1 DNAJC10 DNAJC13 DNAJC19 DNAJC2 DNAJC21 DNAJC3 DNAJC5 DNAJC7 DNAJC8 DNMT1 DNMT3A DNPEP DPM1 DPP8 DPP9 DPY19L1 DPY30 DPYSL2 DR1 DSC3 DSP DST DSTN DUSP1 DUSP6 DVL3 DYNC1H1 DYNC1I2 DYNC1LI2 DYNLL1 DYNLL2 DYRK1A DYRK2 E2F4 ECE1 EEA1 EED EEF1A1 EEF1B2 EEF1D EEF2 EFHD2 EFNB1 EFNB2 EGFR EGR1 EHMT1 EIF1 EIF1AX EIF1B EIF2A EIF2S1 EIF2S2 EIF2S3 EIF3A EIF3D EIF3E EIF3H EIF3I EIF3J EIF3K EIF3M EIF4A2 EIF4B EIF4E EIF4E2 EIF4E3 EIF4EBP2 EIF4G1 EIF4G2 EIF4G3 EIF4H EIF5 EIF5A EIF5AL1 EIF5B EIF6 ELAVL1 ELF1 ELF2 ELK3 ELL2 ELMO1 ELMO2 ELOA ELOB ELOC EMC10 EMC2 EMC7 EMP1 ENAH ENO1 ENSA ENY2 EP300 EPAS1 EPC1 EPC2 EPN1 EPRS1 EPS15 ERBIN ERGIC2 ERGIC3 ERH ERLEC1 ERP44 ERRFI1 ESF1 ETF1 ETFA ETNK1 ETS1 ETS2 ETV3 ETV6 EWSR1 EXOC5 EXOC7 EXT1 EZH2 EZR FABP5 FAF2 FAM107B FAM120A FAM168A FAM168B FAM184B FAM193A FAM219A FAM43A FAM53C FAM76A FAR1 FAT1 FAU FBN1 FBRS FBXL5 FBXO11 FBXW11 FBXW2 FBXW7 FCHO2 FCHSD2 FEM1C FERMT2 FGFR1 FH FILIP1L FKBP1A FKBP3 FKBP4 FLI1 FLNA FLT1 FMNL2 FMR1 FN1 FNBP1L FNBP4 FNDC3A FNDC3B FNIP1 FOS FOXN3 FOXP1 FRG1 FRMD4A FRYL FSCN1 FTH1 FUBP1 FUBP3 FURIN FUS FXR1 FXR2 FYB1 FYN FYRD1 FYTTD1 G3BP1 G3BP2 GABARAP GABARAPL2 GALNT1 GALNT2 GALNT7 GAPDH GAPVD1 GARRE1 GARS1 GAS1 GATAD2B GATM GCC2 GDI1 GDI2 GGNBP2 GHITM GIGYF2 GJA1 GJB2 GJC1 GLCCI1 GLG1 GLO1 GLS GLTP GLUD1 GLYR1 GMFB GMPS GNAI2 GNAI3 GNAQ GNAS GNB1 GNB2 GNG11 GNS GOLIM4 GOLPH3 GPAA1 GPATCH8 GPBP1 GPBP1L1 GPC4 GPCPD1 GPI GPR85 GRB10 GRB2 GREM1 GRK2 GRN GRSF1 GSE1 GSK3A GSK3B GSPT1 GSTP1 GTF2A1 GTF2F1 H1-0 H2AC25 H2AJ H2AX H2AZ1 H2AZ2 H3-3A H3-3B H3-5 HAT1 HBP1 HCFC1 HCK HDAC2 HDGF HDLBP HECTD1 HERC1 HERC4 HERPUD1 HES1 HIF1A HINT1 HIPK1 HIPK2 HIPK3 HIVEP2 HLA-A HLA-B HLA-C HLA-E HM13 HMGB1 HMGB2 HMGB3 HMGN1 HMGN2 HMGN3 HNRNPA0 HNRNPA1 HNRNPA2B1 HNRNPA3 HNRNPAB HNRNPC HNRNPCL1 HNRNPD HNRNPDL HNRNPF HNRNPH1 HNRNPH2 HNRNPH3 HNRNPK HNRNPL HNRNPLL HNRNPM HNRNPR HNRNPU HNRNPUL1 HNRNPUL2 HOXC10 HOXC8 HP1BP3 HPRT1 HSD17B10 HSP90AA1 HSP90AB1 HSP90B1 HSPA1A HSPA4 HSPA5 HSPA8 HSPA9 HSPB1 HSPD1 HSPE1 HSPH1 HTATSF1 HUWE1 HYOU1 ICMT ID1 ID2 ID3 IER5 IFI16 IFI27 IFI6 IFIH1 IFITM3 IFT20 IGF2R IGFBP3 IK IKZF1 IL24 ILF2 ILK ILKAP ILRUN INAFM2 ING3 INHBA INO80 INO80D IPO5 IPO7 IQGAP1 IRAK1 IREB2 IRF2 IRF2BP2 IRF2BPL IRF9 ISG15 IST1 ITGA3 ITGA5 ITGA6 ITGB1 ITGB4 ITM2B ITM2C ITPR1 ITSN2 IVNS1ABP IWS1 JADE1 JAG1 JAK1 JARID2 JMJD1C JPT1 JUN JUNB JUND JUP KANSL1 KAT2B KAT6A KAT6B KAT7 KBTBD2 KCMF1 KCNJ3 KCTD12 KDELR1 KDELR2 KDM1A KDM2A KDM3A KDM3B KDM5A KDM5B KDM5C KDM6A KDM6B KDM7A KHDRBS1 KHSRP KIF1B KIF2A KIF3B KIF5B KLF13 KLF3 KLF4 KLF6 KLF7 KLHDC2 KLHL9 KMT2A KMT2B KMT2C KMT2D KMT2E KMT5B KPNA1 KPNA3 KPNA4 KPNB1 KRAS KREMEN1 KRT14 KRT17 KRT5 KRT6A KRT6B KRTCAP2 KTN1 LACTB LAMA3 LAMB3 LAMC1 LAMC2 LAMP1 LAMP2 LAMTOR1 LAPTM4A LARP1 LARP4B LATS2 LBH LCOR LCP1 LDHA LDHB LENG8 LFNG LGALS1 LGALS3 LGALS3BP LHFPL6 LIMA1 LIMK2 LIMS1 LMAN1 LMAN2 LMNA LMNB1 LMO2 LMO4 LNPEP LPCAT3 LPGAT1 LRP1 LRP5 LRP6 LRPPRC LRRC41 LRRC42 LRRC59 LRRC69 LRRFIP1 LSM12 LSM14A LTA4H LUC7L3 LUZP1 LY6E MACF1 MACIR MACO1 MACROH2A1 MAF MAFB MAFG MAGEA4 MAGED1 MAGOH MAN1A2 MAN2A1 MANF MAP2K4 MAP3K1 MAP3K2 MAP3K3 MAP4 MAP4K4 MAP7D1 MAPK1 MAPK14 MAPK6 MAPKAP1 MAPRE1 MAPRE2 MARCHF5 MARCHF6 MARCHF7 MARCKS MARCKSL1 MARK2 MARK3 MAST4 MAT2A MAVS MAX MBD2 MBD6 MBNL1 MBNL2 MCL1 MCTS1 MEA1 MECP2 MED1 MED12 MED13 MED13L MED19 MED8 MEF2A MEF2C MEF2D METAP1 METAP2 METTL9 MEX3C MFAP1 MGA MGAT2 MGAT4B MIA2 MID1IP1 MIER1 MIER3 MIF MINK1 MKLN1 MKRN1 MLEC MLF2 MLLT10 MLLT3 MLLT6 MMP14 MMP9 MOB1A MORC3 MORF4L1 MORF4L2 MOSPD2 MPHOSPH10 MPP1 MPRIP MRPL15 MRPL41 MRPL51 MRPS18C MRPS21 MRPS31 MSI2 MSL1 MSL2 MSN MSRB1 MT-ATP6 MT-ATP8 MT-CO1 MT-CO2 MT-CO3 MT-CYB MT-ND1 MT-ND2 MT-ND3 MT-ND4 MT-ND4L MT-ND5 MT2A MTA1 MTA2 MTCH1 MTCH2 MTDH MTF2 MTMR3 MTMR4 MTPN MX1 MX2 MXI1 MYBBP1A MYCBP2 MYH9 MYL12B MYL6 MYLIP MYLK MYO10 MYO1B MYO1C MYO5A MYO9A N4BP1 NAA15 NAA20 NAA50 NACA NAMPT NAP1L1 NAP1L4 NASP NAV1 NCBP3 NCKAP1 NCKAP1L NCOA1 NCOA2 NCOA6 NCOR1 NCSTN NDEL1 NDFIP1 NDUFA1 NDUFA12 NDUFA6 NDUFA8 NDUFAB1 NDUFB11 NDUFB6 NDUFB7 NDUFB9 NDUFS2 NDUFS4 NDUFS5 NECAP1 NEDD4 NEDD4L NEDD8 NEK7 NENF NET1 NF1 NFAT5 NFATC3 NFE2L1 NFE2L2 NFIA NFIB NFIC NFIX NFKBIA NFKBIZ NFYB NIPA2 NIPBL NIPSNAP2 NKTR NLGN2 NMT1 NOLC1 NONO NOP10 NOP56 NOP58 NOTCH1 NPC1 NPEPPS NPM1 NPTN NR2F2 NR3C1 NR4A1 NRBP1 NRDC NREP NRIP1 NRP1 NRP2 NRROS NSD1 NSD3 NSFL1C NT5DC2 NUCKS1 NUCLEOLIN NUDC NUDCD3 NUFIP2 NUMB NUP153 NUP88 NUTF2 NXF1 OAF OAS2 OAS3 OAZ1 OAZ2 ODC1 OGA OGFRL1 OGT OLA1 OLFM1 ORMDL3 OS9 OSBPL11 OSBPL8 OSBPL9 OST4 OTUB1 OTUD4 P4HB PA2G4 PABIR1 PABPC1 PABPC4 PABPN1 PAFAH1B1 PAICS PAIP1 PAIP2 PAK1 PAK2 PALLD PALM2AKAP2 PAM PAPOLA PARK7 PARP8 PAXBP1 PBDC1 PBRM1 PCBP1 PCBP2 PCF11 PCGF5 PCM1 PCNP PDAP1 PDCD10 PDCD4 PDCD5 PDCD6IP PDGFB PDIA3 PDIA4 PDIA6 PDLIM1 PDLIM5 PDLIM7 PDS5A PDS5B PEA15 PEBP1 PEDS1 PELI1 PELP1 PERP PEX5 PFDN1 PFDN2 PFN1 PGK1 PGRMC1 PHB1 PHB2 PHF10 PHF12 PHF14 PHF2 PHF20L1 PHF21A PHF3 PHF6 PHF8 PHIP PHLDA1 PIANP PIAS1 PICALM PIK3CA PIK3CB PIK3R1 PIM1 PIN4 PIP4K2A PISD PITPNA PITPNB PKM PKN2 PKP1 PKP4 PLAA PLAU PLEK PLEKHO1 PLK3 PLP2 PLPP3 PLS3 PLSCR1 PLTP PLXNA1 PLXNC1 PMEPA1 PMP22 PNISR PNKD PNN PNRC1 POLE3 POLR1D POLR2K POMP POU2F2 POU3F1 PPA1 PPARD PPDPF PPFIBP1 PPIA PPIB PPIG PPIL4 PPM1A PPM1G PPME1 PPP1CA PPP1CB PPP1CC PPP1R11 PPP1R12A PPP1R14B PPP1R8 PPP1R9B PPP2CB PPP2R2A PPP2R5A PPP2R5C PPP2R5E PPP3CA PPP3CB PPP3R1 PPP4R2 PPP4R3A PPP4R3B PPP6C PPRC1 PPT1 PRDX1 PRDX5 PRDX6 PRKACA PRKACB PRKAR1A PRKDC PRMT1 PRP4K PRPF38B PRPF39 PRPF40A PRR12 PRRC2A PRRC2B PRRC2C PRRX1 PRSS23 PSAP PSENEN PSMA3 PSMA4 PSMA7 PSMB1 PSMB2 PSMB3 PSMB4 PSMB5 PSMB6 PSMB7 PSMC2 PSMC3 PSMC4 PSMC5 PSMC6 PSMD1 PSMD11 PSMD12 PSMD14 PSMD2 PSMD4 PSMD7 PSMD8 PSME1 PSME2 PSME3 PSME4 PSMF1 PSTPIP1 PTBP1 PTBP3 PTEN PTGES3 PTGFRN PTHLH PTMA PTMS PTP4A2 PTPN12 PTPN2 PTPN9 PTPRA PTPRC PTPRE PTPRF PTPRJ PUF60 PUM1 PUM2 PURA PURB PWWP2A QKI R3HDM1 R3HDM2 RAB10 RAB11A RAB11B RAB12 RAB14 RAB18 RAB1A RAB1B RAB21 RAB2A RAB5A RAB5B RAB5C RAB6A RAB7A RAB8A RAB8B RABEP1 RAC1 RACK1 RAD21 RAD23A RAD23B RAF1 RAI1 RAI14 RALA RALBP1 RAMP2 RAN RANBP1 RANBP2 RANBP9 RAP1A RAP1B RAP1GAP2 RAP2B RAP2C RAPGEF2 RARA RARG RASA1 RASA3 RB1CC1 RBBP4 RBBP5 RBBP6 RBBP7 RBBP8 RBFOX2 RBIS RBM17 RBM22 RBM25 RBM26 RBM3 RBM39 RBM42 RBM47 RBM5 RBM6 RBM8A RBMS1 RBMX RBPJ RBPMS RBX1 RC3H1 RC3H2 RCE1 RCN2 RCOR1 RDX RER1 RERE RETREG1 REV1 REV3L REXO2 RFX7 RGS2 RHEB RHOA RHOB RHOG RIOK3 RLF RLIM RMND5A RND3 RNF10 RNF103 RNF11 RNF111 RNF130 RNF139 RNF145 RNF19B RNF213 RNF220 RNF34 RNF38 RNF44 RNPEP RNPS1 ROCK1 ROCK2 ROMO1 RORA RPL10 RPL10A RPL10L RPL11 RPL12 RPL13 RPL13A RPL14 RPL15 RPL18 RPL18A RPL19 RPL21 RPL22 RPL22L1 RPL23 RPL23A RPL24 RPL26 RPL27 RPL27A RPL28 RPL29 RPL3 RPL30 RPL31 RPL32 RPL34 RPL35 RPL35A RPL36 RPL36A RPL36AL RPL37 RPL37A RPL38 RPL39 RPL4 RPL41 RPL5 RPL6 RPL7 RPL7A RPL8 RPL9 RPLP0 RPLP1 RPLP2 RPN1 RPN2 RPS10 RPS11 RPS12 RPS13 RPS14 RPS15 RPS15A RPS16 RPS17 RPS18 RPS19 RPS2 RPS20 RPS21 RPS23 RPS24 RPS25 RPS26 RPS27 RPS27A RPS28 RPS29 RPS3 RPS3A RPS4X RPS5 RPS6 RPS6KA1 RPS6KA3 RPS6KB1 RPS7 RPS8 RPS9 RPSA RRAGC RRBP1 RREB1 RSBN1 RSF1 RSL1D1 RSRC2 RTF1 RTN4 RTRAF RUNX1 RUNX2 RWDD1 RYBP S100A10 S100A11 S100A14 S100A16 S100A2 S100A4 S100A6 S100A7 S100A8 SAMD4B SAMD9 SAP18 SAR1A SARS1 SASH1 SAT1 SBNO1 SCAF11 SCAF4 SCAF8 SCAP SCFD1 SCNM1 SCRIB SDC1 SDC4 SEC11A SEC11C SEC14L1 SEC24C SEC31A SEC61B SEC62 SEC63 SELENOK SELENOS SEM1 SEMA3E SEMA4C SEMA4D SENP2 SENP6 SEPTIN11 SEPTIN2 SEPTIN7 SEPTIN9 SERBP1 SERF2 SERINC1 SERP1 SERPINB5 SERTAD2 SET SETD1B SETD2 SETD3 SETD5 SETSIP SETX SF1 SF3A3 SF3B1 SF3B2 SFN SFPQ SFSWAP SGK1 SGPL1 SH2B3 SH3BGRL SH3BGRL3 SH3GLB1 SH3KBP1 SH3PXD2A SHMT2 SHOC2 SHTN1 SIAH1 SIK3 SIN3A SIRPA SKAP2 SKI SKIL SKP1 SLA SLAIN2 SLC20A1 SLC25A12 SLC25A22 SLC25A3 SLC25A37 SLC25A39 SLC25A4 SLC25A5 SLC25A6 SLC2A1 SLC30A1 SLC35A2 SLC38A2 SLC3A2 SLC44A1 SLC6A6 SLC7A5 SLCO3A1 SLK SLMAP SLTM SMAD7 SMAP1 SMAP2 SMARCA2 SMARCA5 SMC1A SMC2 SMC3 SMC4 SMC6 SMCHD1 SMG1 SMG7 SMNDC1 SMURF2 SND1 SNRNP200 SNRNP27 SNRPA SNRPB SNRPD1 SNRPD2 SNRPE SNRPF SNRPG SNU13 SNW1 SNX1 SNX12 SNX17 SNX2 SNX27 SNX3 SNX4 SNX5 SNX6 SNX9 SOCS1 SOCS2 SOCS3 SOCS7 SOD1 SOD2 SON SORL1 SOS1 SOX15 SOX4 SP1 SP100 SP2 SP3 SPAG9 SPARC SPATS2L SPCS2 SPCS3 SPEN SPIN1 SPOP SPRED1 SPTAN1 SPTBN1 SPTLC2 SPTSSA SRA1 SREK1 SRF SRGAP2 SRI SRP54 SRP72 SRPK1 SRPK2 SRPRA SRRM1 SRRM2 SRRT SRSF1 SRSF10 SRSF11 SRSF2 SRSF3 SRSF4 SRSF5 SRSF6 SRSF7 SRSF9 SS18 SSB SSBP1 SSBP3 SSH2 SSR1 SSR3 SSRP1 SSU72 ST13 STAG1 STAG2 STAT1 STAT3 STAT6 STIP1 STK24 STK38 STK39 STK40 STMN1 STRBP STRN3 STT3A STX16 STX7 SUB1 SUCO SUGT1 SUMF2 SUMO1 SUMO2 SUMO3 SUPT16H SUPT6H SURF4 SUSD6 SUZ12 SVIL SYNCRIP SYNE2 SYNJ1 SYPL1 SYVN1 SZRD1 TAB2 TACC1 TAF15 TAF1D TAF4 TAF7 TAGLN2 TAOK1 TAOK2 TAOK3 TARDBP TASOR TAX1BP1 TBC1D23 TBCA TBL1X TBL1XR1 TBPL1 TCEA1 TCERG1 TCF12 TCF20 TCF4 TCF7L2 TCP1 TDRD7 TEAD1 TENT2 TENT4B TENT5A TET2 TET3 TFAP2A TFDP1 TGFBI TGFBR1 THAP12 THBS1 THOC1 THOC2 THOC7 THRA THRAP3 TIAL1 TIAM1 TIMP2 TIMP3 TIPARP TJP1 TLE4 TLE5 TLK1 TLK2 TLN1 TM4SF1 TM9SF2 TM9SF3 TM9SF4 TMA7 TMBIM6 TMCO1 TMED10 TMED2 TMED5 TMED9 TMEM109 TMEM131 TMEM165 TMEM184B TMEM243 TMEM248 TMEM256 TMEM258 TMEM39A TMEM59 TMF1 TMPO TMSB10 TMSB4X TNC TNFRSF12A TNFRSF21 TNKS2 TNPO1 TNPO2 TNRC6A TNRC6B TNRC6C TNS1 TOB1 TOB2 TOMM40 TOMM7 TOMM70 TOP1 TOP2A TOP2B TOPORS TOR1AIP2 TP53BP1 TP53INP2 TP63 TPI1 TPM1 TPM2 TPM3 TPM4 TPP2 TPPP3 TPR TPST1 TPT1 TRA2B TRAM1 TRAPPC1 TRAPPC4 TRAPPC8 TRIM14 TRIM27 TRIM28 TRIM29 TRIM3 TRIM33 TRIM44 TRIO TRIP12 TRIP6 TRIR TRMT112 TRPM7 TRPS1 TSC22D2 TSC22D3 TSG101 TSLIG3A TSPAN3 TTC14 TTYH3 TUBA1A TUBA1B TUBA1C TUBA4A TUBB TUBB4B TUFM TUT4 TUT7 TWIST1 TXN TXNDC11 TXNDC17 TXNIP TXNL1 U2AF2 U2SURP UBA1 UBA2 UBA52 UBAP1 UBAP2L UBB UBC UBE2A UBE2B UBE2D1 UBE2D2 UBE2D3 UBE2E1 UBE2E3 UBE2F UBE2G1 UBE2H UBE2I UBE2K UBE2L3 UBE2M UBE2N UBE2Q1 UBE2Q2 UBE2R2 UBE2S UBE2V2 UBE2W UBE2Z UBE3A UBE4B UBL3 UBL5 UBN1 UBN2 UBP1 UBQLN2 UBR1 UBR3 UBR4 UBR5 UBTF UBXN1 UBXN4 UBXN7 UCHL5 UCK2 UGCG UGP2 UNC5B UPF2 UQCC2 UQCC5 UQCRB UQCRC1 UQCRH UQCRQ USO1 USP1 USP12 USP14 USP15 USP16 USP19 USP21 USP25 USP34 USP47 USP7 USP8 USP9X UTP3 UTP4 UVRAG UXS1 VAMP2 VAMP8 VAPA VAPB VBP1 VCAN VCF1 VCL VCP VCPIP1 VDAC2 VDAC3 VEGFA VEZF1 VIM VIRMA VMA21 VMP1 VPS25 VPS26A VPS35 VPS4B VPS54 VTI1B WAC WAPL WASF2 WASL WBP11 WBP2 WDFY3 WDR1 WDR26 WDR33 WDR43 WDTC1 WIZ WNK1 WNT5A WRNIP1 WSB1 WTAP WWP1 XAF1 XBP1 XPO1 XPO7 XRCC5 XRCC6 XRN1 XRN2 YBX1 YBX3 YIPF4 YLPM1 YPEL5 YTHDC1 YTHDF2 YTHDF3 YWHAB YWHAE YWHAG YWHAH YWHAQ YWHAZ YY1 ZBTB18 ZBTB20 ZBTB35 ZC3H13 ZC3H15 ZC3H18 ZC3H4 ZC3H7A ZC3H7B ZCCHC2 ZCCHC7 ZCRB1 ZDHHC20 ZDHHC3 ZDHHC5 ZEB1 ZEB2 ZFAND3 ZFAND5 ZFAND6 ZFC3H1 ZFHX3 ZFP36L1 ZFP36L2 ZFP91 ZFR ZFX ZHX1 ZMAT2 ZMIZ1 ZMPSTE24 ZMYM2 ZMYM4 ZMYND11 ZNF106 ZNF148 ZNF207 ZNF217 ZNF281 ZNF292 ZNF302 ZNF326 ZNF362 ZNF513 ZNF516 ZNF608 ZNF609 ZNF638 ZNF644 ZNF652 ZNF706 ZNF710 ZNF800 ZNFX1 ZNRF1 ZRANB2 ZSWIM6 ZUP1 ZZEF1
Column: 41467_2025_58548_MOESM4_ESM.xlsx-SF_6_DGE_LNP-IT_aVHH_vs_aVHH--gene_name

Paper: PMC11993580
